Gene lists read by software from the paper's tables and supplementary files (Rummagene). Names were converted to human gene symbols, whatever the organism studied; row order is not kept.

Genes (16): ABCA3 HOMER1 CACNG3 ABTB2 VEGFA CPNE4 CLIP2 MGAT5 ACSS2 NAALADL2 ARFGEF3 BRD1 ERC2 SLC9A9 PTPRS DSCAM
Column: supp_gr.219089.116_Supplemental_Material.doc-2-Gene
Caption: Supplemental Material

Paper: PMC5340969
